Paper: PMC4996651 (part 2 of 4)
Gene lists read by software from the paper's tables and supplementary files (Rummagene). Names were converted to human gene symbols, whatever the organism studied; row order is not kept.

Column: elife-15657-supp1.xlsx-1E-PC3_low
Genes (812): SPI1 LAT2 CCR2 XBP1 SLC24A3 SEMA5B R3HDM4 RETREG3 ABCA3 CD300LF RNF13 DRC7 DEPTOR PTPMT1 MRPS18B C4orf33 RAI2 PINK1 FAM219A SLC67A2 APOL3 SLC25A44 DDC GSAP KLRC4-KLRK1 B4GALT7 ANKRD30B CYB561 NFAM1 PLCB1 GRB2 FBXW5 CD74 TPRG1L GPR101 GABARAPL1 SIGIRR LRRC25 FAM47E SLCO2B1 SELL LY86 A2M SIDT1 SMIM14 UNC80 EXOC8 CLDND2 CRELD1 GPR61 ECE1 TRNP1 NTSR1 ROGDI RUNDC3A CAMK2N1 ASPDH HSD17B7 MRPL32 STXBP2 WDR72 GZMM PLAAT4 TMEM141 CD163 PEMT EBI3 EXOC6 ADRA2A RGN SRSF8 OCIAD1 SOWAHB MYT1 LANCL3 CYTH4 SNX20 TEX2 TYROBP ROPN1L PDXDC1 SREBF1 SH3GL2 CEACAM8 NOMO1 RAB7A MPV17L PARP9 DNAJC30 CYP4V2 EIF4E1B PRTN3 SEMA4G HPS6 FAM20C NLRP3 THRA HIVEP3 MAN1A1 RPN1 DPEP2 SCIMP SHISA5 MFNG SRGN ZFAND2A SELENOS EFCAB12 GOLM1 TMT1A MARCHF9 AARS1 IL7R HMGCL ATP6V0D1 LYSMD2 CNTNAP1 UBXN6 TMSB4X GPAA1 ACADVL ACBD4 FUCA1 RNPEPL1 SUOX ADRM1 SECTM1 GPER1 SERINC1 LMAN2 MEIS3 MRPL24 CD48 PDIA5 CRHBP C1QB IGFALS FCAR IRF8 SELENOT TMEM62 ZNF80 GPR153 GDPD5 CCDC159 SHC2 BORCS6 DPH1 ACHE MVD GCH1 BECN1 COX7A2L CHN2 PIGZ THEM6 CADPS2 SYS1 SLC26A1 NLRC4 CEACAM3 MX2 PGLYRP1 DNAJC22 FBXO25 CERS4 CDIPT NCF1 UBA7 NECTIN2 ORAI3 ARHGAP9 LRRN2 MMP24OS SLC40A1 FPR2 SLC39A7 TM2D2 PRR5 BRINP2 HERPUD1 CD300A C6orf136 ADGRG3 HLA-DQA1 ERP29 HNF1A CNRIP1 ANKRD55 ATP6V0C ADAP1 KIAA0319L CORO7-PAM16 OVCA2 NPDC1 SNTB1 SEC62 SASH3 ENTPD6 FCN1 C2orf72 AKR1C2 SQOR RPS6KL1 ADRA1B RWDD2A TMEM198 CIB1 TMEM115 ATOSB TAPBPL TCTA IDNK STK11 S100A8 OAZ1 DDAH1 RASAL3 ISCA1 HRH1 LRRC55 TRAF3IP3 DNAJB12 ZNF444 COG1 CEACAM1 TDRD6 STK17A MGAT4B PZP FN3K C1orf115 SSTR2 AIG1 P2RY13 TAOK3 SMKR1 LILRB4 S100A12 RNF170 HLA-E P2RX4 ALDH9A1 ADAP2 CRP SLC27A2 MX1 RGS9 CNPY2 CDK9 ATP6V0A1 CCPG1 TMEM150B GFRA3 VAV1 ST6GALNAC6 MGAT1 PVR SPIRE2 BLOC1S3 SEPHS2 ACY3 PLPPR1 CD244 PTAFR PRXL2A RNF128 LAIR1 SH3BP5L PTPN18 ACP2 RNF167 IFI35 IL5RA LETMD1 CLPTM1 NLRC5 OPTN FOXJ1 AACS PCP4L1 ACOX1 HM13 RER1 CATSPERG TSPAN7 MAGEH1 FAM174C ARSL CYB5A ARRDC1 SNX14 RBP5 APMAP IFNAR1 SERINC3 RNF149 APLP2 TXNDC11 SLC17A8 ECH1 ZFPM1 COL6A5 SLC41A2 KEAP1 HCK CYB5D2 SIGMAR1 NADSYN1 NAGK SMAP2 IGLL1 TMEM132E ZDHHC14 LILRB2 FTH1 CPA3 PRG3 SAMSN1 RPGRIP1 CAMTA2 GPR84 GUCA2B AGFG2 ABHD6 GUK1 CFAP184 NCF4 CD53 IRAK2 C1QC NAGLU VSTM1 JAGN1 HSD3B7 SLC61A1 SNX11 FOLR3 DRAM1 PLA2G15 MRC1 RETN WBP2 SPTSSA SERPINB1 CDK2AP2 SAR1B PCBD1 ABAT MATK AP2M1 CHKA ADORA3 SLC39A3 AGPAT1 EDEM2 MPEG1 SLC35H1 PNMA3 IRF5 GOLM2 MARCHF2 TOLLIP TBC1D8B GHDC PSMB10 SPR P4HB C1S CSF1R RAB1A UFSP1 TRADD BSG RNASE2 TMEM37 LST1 SELPLG MAP3K11 ZBTB38 IFNG REEP5 AFTPH CD79B DNALI1 FPR1 NIT1 SKAP2 ASPNAT C6 CREG1 VSIR USP18 PON2 PCYT2 TSPAN17 PSD CSF1 PYHIN1 ITGAM MS4A3 TMEM50A AGA TMCO1 EHD1 TOM1L1 CDC37L1 MAF ZFYVE27 LURAP1L SLC1A4 SLC27A5 EVI2B HID1 TRIM8 PISD COASY SYT12 SCO2 SAT2 ZNF524 CTSD TPD52 MS4A6A GCG ZDHHC2 RHPN2 TADA2B PPIB C1GALT1C1 ATP6V1B2 DENND3 CRB3 TMEM50B DCLK3 MPC2 AJM1 SHFL INPP5D AIF1 F10 TMEM175 LIG4 PIK3AP1 TMED9 ABCB6 PLD4 GPR39 SCN1A CNGB1 FGFR4 RGS6 MAGIX MMAB SURF1 NHERF1 NRSN2 KCTD8 LY6G5C RELCH RAB14 ATP6V0E1 LHPP ZNHIT1 CHFR GCA GALR3 ORMDL3 SEMA6B CEBPE PRLHR SCAMP2 SLC37A1 HSPA12A PMM1 YPEL5 CASP10 DTX3L CD4 INPP1 CCDC24 HOOK1 AKTIP MYDGF ANGPTL6 VWA5B2 DAZAP2 STUB1 ITPK1 VAT1 SERGEF ATP5IF1 LILRA4 TIPE3 BORCS7 CLN3 FAM229A EMC7 CPEB2 CBX6 MAN1B1 ABHD12 SEMA6D C8orf82 TSPAN5 YIPF2 PABIR1 COMT BATF3 HSPA5 RASGRP4 SLC10A5 CLC OCEL1 MANSC1 LY96 TMEM245 RNF103 TOR2A LRPAP1 VPS51 CTSL SLC30A1 PRAM1 KCNB1 RFTN1 SDHAF2 FMNL1 HPGDS LGMN TMEM86B AGPAT3 SERPINI2 PIP4K2A FLT3 FRAT1 ATP8B4 DHRS7B RFK TMEM205 FBXL15 LYZ TPCN1 TMEM150A CLCN4 FBXO31 JTB PPP1R21 LGALS9 MFSD6 PSD4 TACC1 GGT5 QPRT PPP1R37 S1PR4 MARCHF8 NAPA LILRA2 RRBP1 TMEM191C PLEKHA6 CAMSAP3 WAS CBX7 FGD2 UNC5A RNF141 RELN PPP6R2 GET3 SP100 TRIB3 CGN SPATA9 STAB1 RUFY4 FOLH1 TAB3 RETSAT ATP6V1C1 SIL1 SLA PPIL2 TMEM9B KLRK1 LILRB3 BSDC1 LILRA3 MEFV RETREG2 SPRYD3 NINJ1 CLDN1 ALLC POLD4 IL11 ARRB1 ELMO1 RPL17-C18orf32 PLK5 SERPINI1 SIGLEC9 MANEAL TECTB TPP1 DNAJC28 DHRS7 LCOR SDF4 NAPG EPHX1 SPNS1 MAN2B2 VIL1 FOLR2 SCN9A NOXA1 RRAGA CEACAM19 SLC25A25 OR6B1 DEDD2 AOAH SLC7A7 BCHE CTSG GALR2 PKN1 LTF PRR18 ANTKMT RBP1 SHTN1 TMEM151A AP1B1 TM7SF2 LGALS3BP DESI1 ATP1B2 PNPLA6 CD163L1 FUCA2 COX19 TMEM208 PIK3R2 ATG9A SIGLEC10 ATP6AP2 MRPL54 CSDC2 NUCB2 TFIP11 PNKD SLC43A2 TNFRSF1B NDUFC2 SLC25A23 SKAP1 MPO SULT1A1 EDEM3 IL6ST SLC38A10 NUCB1 HTR2A ETFB DHDDS ZNF396 HECTD3 ENPP4 CRYBB1 KHK MED11 ZFYVE28 APOE PDE1A ATP2B2 DNAJB9 GABARAPL2 ACSM3 POP5 AKR1C1 EMC3 DDRGK1 SRPRB FGR RNH1 ELAPOR1 EIF1 ACTL10 P4HTM BCL2L10 EPX NCOA7 GOLGA1 BLK EBP FBXL8 ADA2 CAMK1 CX3CL1 TDRD7 EPAS1 NMI CYP2C19 IL12RB1 KTI12 ATP6V0B HSF4 SEC11C TMEM63B CCL3 B9D1 GDF15 MTRFR SCARB2 ITGB2 CFP PARP14 OS9 CXCL16 UNC50 DDT HLA-DRA ALDH1A1 S100Z TNFSF12 ARHGAP15 CLPTM1L SARAF UQCR11 SMPD1 SLC30A10 SIAE IFIT2 SCG5 XAF1 YIF1A SLC10A4 CISD2 ZEB2 RGS1 LILRA6 KCNIP1 IFIH1 CD86 KRT222 PREB TIPE2 TLR10 ANKRD24 GPRASP1 BCAP31 SLC6A11 FTL ATP6AP1 HMGCS1 FAM3B KNDC1 TBC1D17 ZDHHC12 NUDT18 LAPTM5 LRRC24 IMP4 SFTPD ECHS1 KLHL33 SLAMF7 HSBP1L1 LILRA5 LILRB5 NEU1 ABLIM2 SPNS3 NR1H3 DNAJC5 GCNA CASP8 NSMCE3 CD180 CORO7 MKRN1 PSMB8 ACYP2 PAQR5 STOML1 CLDN5 CDC50A MYO1F CYRIA IQSEC1 SQSTM1 CLU C1QA DEFA4 HAS1 ATP6V1A EPB41L4B NRG3 TMEM53 ACOT8 NAGPA ACAA1 CD79A PDE4C TMEM120A RPUSD3 LSS APOL2 AZU1

Column: elife-15657-supp1.xlsx-1E-PC4_high
Genes (681): LRRC38 KLHL4 OLAH KCNT1 PRKD1 B4GALNT2 ITFG1 GNB1 CHRNA7 GAGE1 DDN NDFIP1 PLAC1 TGM3 ZNF275 AAR2 TLE4 MCF2L2 LAMP2 MYOM3 MAGEB18 ATG13 RNF139 ABTB2 SMYD5 KRT80 SNX19 RNF41 SBNO2 ZFP92 ATP1A4 EPB41L1 ZMYM6 HSD3B2 RANGAP1 SREBF2 PLIN3 TMC5 FRMD7 HSPA4L KCTD7 BTBD3 KL RNF11 CYB561D1 AMFR ANKRD52 MATN3 TNPO2 MT4 GUCA1C PROB1 NMT2 PPP2CA MOAP1 CFAP74 SLC9A3 GAGE2A FITM2 RGL1 CX3CL1 GSTA3 CLEC4D ZDHHC2 FDXR ZNF117 PNMA8A MAP3K5 CELA2B FARP2 PAPSS2 SFXN1 MAPK13 AMHR2 SNX21 PASD1 GNPDA1 PCNX1 SCRN1 WT1 TIGD6 FOXK2 ACP3 CD300LB ARL2BP ZNF641 DCSTAMP PDE6H OCSTAMP UBL3 C2CD2 TMEM106C ALDH1A2 CUBN NDP KLHL27 IGSF5 XPO5 ZBTB5 PTS CD59 ARMH4 NANOGP8 ZP3 MRAS ASCC1 RAB35 ST8SIA5 LIPH HS6ST3 VDR MAGEL2 ZBTB47 AMIGO1 ACSS1 A2ML1 ZHX3 FRMD8 POMGNT1 CADM1 CDKN1A TRIM16 MCF2 DEPDC5 UBE2D4 POLR1C RHBDD2 PPM1E PBXIP1 NME6 XPO6 ZNF772 CERT1 OPN4 ETV7 PLBD2 NCKAP5L SOCS7 RAB7A GRIN2C REXO1 DHH RXFP2 UBFD1 CLCN3 HCRTR2 C8orf33 P3H2 RPTOR GSTA4 GIT1 AP3S2 RHOBTB2 FAM168B FOXO4 VAPA ZC3H7B PRKN LMNTD1 ELSPBP1 TRIM32 KRT79 MRAP AKR1B1 RAB30 SMG5 CLDN11 TVP23A UVRAG SH3RF1 CPO C10orf67 TLR3 GNG7 GALNT13 PLCD3 EEIG1 OSTM1 CDC42SE1 MGARP KCNH4 SGSH PSMD10 BACE1 SLC31A2 CD22 KCNJ5 SPINK13 BIRC7 ZNF425 MGRN1 GNG12 GLS ZDHHC19 DLGAP1 TOMM34 TXNRD1 SLC13A3 AMBRA1 CTTN CASKIN2 TUFT1 CCM2L SCOC CCDC126 DNAJA2 BTBD9 MAP4K3 ABCC10 DDX24 SENP8 SP6 SLC23A2 TMEM50A SNX6 DHX58 UTY NLK COQ9 TMEM26 LMBR1L ZFYVE1 MUC21 ZNF200 OXR1 CLEC18A MRFAP1 C1QTNF1 RUNDC1 ME1 TBC1D13 CCDC69 GRAMD1B MOB4 IFI27L1 POMT2 ARPIN-AP3S2 ARHGAP36 ITLN2 SLC35C1 SLC26A11 CC2D1B CHM CEP85L BRPF3 TMED8 WFIKKN2 MME ATP5F1B OPTN ZNF707 CANT1 CREBL2 CLCN7 BMP15 YIPF5 UGCG KLHL18 NPC1 ERV3-1 GPD1L SNCG ERGIC1 TECPR2 LIPE FAM13B FFAR1 ZSWIM3 APH1B CAND2 LDLR IVD DVL1 E2F6 TMEM185B ITGA9 RNF216 TMEM185A FAM161B CTNS SGPL1 CD55 GKN1 POFUT1 IP6K1 CASP9 COG2 ZFP91 SRPK2 CBLN3 TMEM106B MGAT5 FRMPD2 KIF5B AHDC1 LARS2 SLC13A2 USP9Y TMEM86A NOX5 PIP4K2C ZNF324 GGT6 SYTL2 GRAMD1A HOXC8 SLC8B1 CREM RPRD1A MUCL1 XYLT1 USH1G NOSTRIN GALNT2 PIWIL2 SLC41A1 PNMA8B CASTOR2 DPP8 FBXO47 MED9 USP22 DCTN5 NR5A1 TMEM38B DDX3Y DPP10 NGEF OTOP2 TSPAN7 COL15A1 PRKACA PEX19 TSNAX BBX ADAM17 KBTBD4 BBS2 MAML3 PPP2R1A GPR107 GPR149 BLTP2 GALC MYCBPAP HTR1E CLEC4M MAGI2 ENPP6 HSDL1 SCARB1 SCAP PPIF TIGD5 MMD2 PLEKHB2 GALNT14 C4orf50 IPPK IVNS1ABP SEMA7A AMIGO2 UNC80 SLC27A4 GPR157 ERCC4 SNX12 BAHD1 TMEM17 SH3BP5 CAPS2 PNLDC1 MARK4 GPC1 DNM2 AQP6 BCL2L13 NDN AREL1 CDH9 ATP6V1E1 MUL1 TPBGL MAG CDIP1 FCAMR ABCA5 AHCYL2 AGTR2 SLC9A8 CGRRF1 PROK1 ZNF416 GALNTL5 RUBCN PI4K2A USB1 ZNRF3 CCAR2 PABIR3 CCDC170 LPIN1 STRAP FRMD5 MT3 ME2 PABIR2 TBC1D25 ELK1 PNLIP TBC1D14 GASK1B TMEM41A PLTP WASF3 DDIT4L STOML3 DNAJC14 GNS EHD3 RABEP1 CTNNB1 PCED1B PTPRE PEG3 ABCD1 MAPK4 ATRNL1 CDYL2 MLNR CRTC3 NKIRAS2 OCRL MAPRE1 OTOF CHRNA6 REPS2 CELA2A AMMECR1L ABHD2 PSEN1 MXRA7 TNFAIP1 TMEM94 MID2 GPR137B HK2 HOXD8 PDCL2 PIGS TMEM268 GADD45G BPNT2 DUSP16 DRC9 KLHDC8B SPAAR VAT1 USP35 SPIRE1 PGBD4 WWC3 CLTCL1 SYPL2 MRAP2 TMEM190 IMPACT WSCD2 BTBD8 MAEL CILK1 MBTPS2 ZNF449 CIAO1 LRRC73 RNF141 UBE2Z ADGRL3 CMKLR2 RGP1 ARL10 TRIM62 CYP11A1 PDRG1 SLC46A2 KDM5D NUDCD3 CTIF HSPD1 NTN4 HYCC2 RTL8B SRRM3 FBXO21 IFNL1 FAM234A HSPA12A NRIP2 SBF1 MRPL49 MKRN2 NCKIPSD DAAM2 PHKA1 BNIP5 LMBR1 ZNF597 SCML2 CDKL3 EID1 SLC66A3 ARHGEF3 RAB5B C1orf141 NPLOC4 GNRHR SLC41A3 TIGAR STK11IP TMTC1 ELOVL3 ABCB1 HPS5 ACAN GORASP2 FAM222A TTC8 CHP2 WDTC1 LHCGR ZNF541 CIAPIN1 HMGN4 C18orf63 MAPK1 RRAGC SEC63 CAMKK1 ZFAND3 SLC46A3 RAET1E CNEP1R1 AQP2 ZFYVE28 SOAT1 CNTN5 HSD17B6 TUBB4A KIAA1210 WASL STAR SLF2 PRKAR2B PLAGL1 SLC35F5 KCTD2 DCAF8 INHA MAP3K15 CYP11B2 FBXW10B RTL10 TMEM244 CD99L2 ALCAM OBP2B TLCD5 TSC22D3 IFNL2 RAB11FIP2 IPO13 PSEN2 RDX ARL15 DHX32 NCKAP1 MIP TRUB1 GAS2L1 TCAF2 SAMD9 SIGLEC11 FAABTP SDS DIS3L NSUN4 SH3BP5L ATP5F1A CYP17A1 ATP10D REN QPCT CLEC18B ENTPD4 TRIM74 PTPN1 ATP6AP1 PNPLA2 TAX1BP1 PRKAR1A GALNT15 KIFBP DNAJC27 EFNB1 FYTTD1 PITPNM3 NRK ARL6IP1 CD83 HS6ST1 TRIB2 SHOC1 ABHD4 FBXW11 DNAH12 PM20D1 YY2 NDRG4 HS2ST1 RASGRP1 BRF2 RBBP7 RTL6 TMEM207 KLF17 GNPDA2 C19orf12 TMX4 NR0B1 MORF4L2 GSDME RAB18 GNAI1 ZFAND5 MED21 TADA2B DHCR24 DNAH10 NAA40 GGA2 ZBTB7C SEC14L1 BCAR3 ETNK2 KATNB1 CYFIP2 ANKRD54 SERINC1 DNAJC18 ALAS1 EIF4A3 GPRASP2 DIRAS3 NFE2L1 SEC14L6 TMEM200A CNDP2 ZBTB46 OBSL1 DHRS2 LGALS14 DNAL1 WDR82 IL12B ZNF185 TMEM132A LRRK2 FDX1 C7orf25 LPIN2 KLHL9 B4GALT5 MACROD2 WDR45B CDK9 CHRNB4 KLHL15 DDB1 OBP2A REG3A ST3GAL4

Column: elife-15657-supp1.xlsx-1E-PC4_low
Genes (506): MAOA NFAT5 CD80 CYBA LY6G5B RPL6 VAMP8 ZNF638 PRELID2 ERVK3-1 NCBP3 ZNF18 ALYREF CD3E LRRC1 SNRPA AQP4 ACTG2 NDUFAF2 RPS25 BCL2L14 PTEN SLC43A3 SAPCD1 TLR2 PYY SLITRK6 TTC6 RTKN GPR20 ANGPTL6 CMTM5 PHYHD1 DTWD1 XPA MET CRYBG2 CDC50B GSAP AGAP6 PRR15L TACC3 RBM8A RAD51AP2 GINS2 TNFSF12-TNFSF13 ZWINT CFAP68 CSRP2 CWC15 IL17RE AP3S1 NFATC2 NR5A2 C9orf153 ADAT2 RPL35 TMPRSS3 MANBA NPIPB3 AFM POU2AF2 IGFALS ATAD3C TP53I3 SIGIRR NME4 PINX1 GCG CSTB RPL29 PTPN2 MROH6 ZNF710 CEBPD LEAP2 PTTG1 LGI4 CDKN3 MITD1 KRT18 PKP3 MDM4 SDC1 DDX55 FBRSL1 THOC1 HVCN1 IL17RB MBD4 EEPD1 KMT5A PPWD1 GRP NCMAP CTSH TMEM256 PLSCR3 UBA52 CDRT4 LMO4 TMEM125 PRSS1 DUT CLEC2D TXN TNFSF12 MDFI SULT1C2 GSDMB SYNE4 TVP23C HLX C5 NSUN6 TMC4 MNS1 OVGP1 SH3YL1 UGT2B11 GRHL2 GDF15 GGCT SRSF4 UFC1 SNRPD1 PRKD2 FUOM LSM5 PPIL3 EEF1B2 HGH1 EXOSC8 SLTM LYAR JCHAIN KDF1 AGBL3 ZDHHC6 CD7 LCAT ZFX SMTN IL12A DRC11 NANS ATF5 DEF6 KCNS3 CTAGE15 ZNF165 LAMC2 TMPRSS13 RPS27A STAP2 ATP5IF1 S1PR2 SHMT1 TVP23C-CDRT4 RNASEH2B MYH14 CNR2 GPSM3 CAMKMT PGCKA1 CXCL13 CENATAC MOB1B H2AJ EPS8L3 UTP14A VSIG2 RAB25 ICA1 SNRPD3 U2AF1 CGAS HSPA1A CENPW NUPR1 CEP20 HTRA4 STAB2 ZNF700 NUDC MPST DBI GPR39 ADGRG6 BSPRY SPARCL1 RIPK2 POLR2H SPC24 ZNF467 TRIT1 VRK1 VIL1 RPS29 GBP1 LSM2 TIMMDC1 HPN RIPPLY3 ARHGEF19 DAZAP1 TTC22 RCN3 ATP23 SNRPF RNF186 NINJ1 THUMPD2 PGC VWCE DNAJB11 SVIP IER5L CENPM ZNF444 SNX7 NT5C SLC35D2 CEP70 SCGN KRCC1 NTAN1 GPC6 PLAC8 LSM3 SORD DNMBP MRPL20 OSR1 GNG5 CXCL17 MZT2A PPDPF CES1 MESD VIP EPCAM MPHOSPH10 UGT2B15 NPC1L1 TIPE1 RPL24 LXN LGSN GAMT GRTP1 SLC16A13 NAA38 STX10 RFX6 CCDC59 FOLR1 VCX3B CPAP PRDM6 UBE2C ST14 STARD10 FOXA2 CXorf65 IMPA2 MPZL2 RPL41 ARHGEF38 ADK NPW TIMCC CTSZ GMNN LTA H3-3A ZNF511 CRYBB2 NBEAL1 HACD4 SMCO2 CKS1B CTAGE8 PTPN18 HNRNPU CASP6 SHROOM1 PARP8 SOD3 GUSB SWI5 TALDO1 ARHGEF2 CYP2C18 KRI1 RPL14 IGLL1 HSH2D TBC1D2 GCNT1 CCDC15 VAV2 TMEM51 PSRC1 CGB1 TAF12 MSANTD2 NKX3-2 IGF1 TOP1MT IFNG RPS7 BORA GUCA2B LSM6 CD79A IGSF10 ATP5MF-PTCD1 KRT8 PCP2 PLA2G2A LEO1 CYP2C19 HEBP2 EFCAB11 HFE PML RPL26 RPL36A EPS8L2 CERS4 ENTPD8 PTX3 MTARC1 MGMT CLDN23 AHCTF1 IFNE GCHFR IL26 MRPS9 ACOT13 DNAH14 TCEAL8 CNKSR1 SVEP1 RBFA CAPG FOXA1 GLUL ARHGEF35 RGS10 BID ANP32B ACTN1 ALKAL2 SPIB MYH11 GDF10 HOOK2 TBCE CIMAP1C RBM17 PDLIM7 CHAF1B LOC107984876 PEAK3 NOP58 PLCB2 TRAF3IP3 IL2RG MCTP1 COA1 RCAN3 SLC25A43 APOBEC3A CDC42EP1 RPS20 MRPL11 FOXF1 C12orf71 ERP27 SERINC2 KRTAP5-9 HBZ SMC6 EIF4EBP3 ZCCHC9 SMN2 DEPDC7 CKS2 SERPING1 CHRM1 PRRG2 C1orf210 PAGE1 RBIS RPF2 RAB3D OSGEP AP1M2 ARHGAP6 SARDH TRAF2 RPL10 C11orf52 MRPL52 LSM4 THEM6 HMGN3 FAM3B ZNF763 TJP3 DTYMK THOC7 PRICKLE2 FBP1 AURKB GPR18 GGTLC2 MYO1B CYP2C8 TMIGD2 ABI3BP ANKRD10 RNASET2 POU2AF3 DDAH1 HSPA1B OXER1 FXYD5 CALML4 H2AX CEP43 TULP2 ARHGEF16 CBLC FOXP1 ARHGAP8 ASTE1 RBBP8NL DMKN LLGL2 GSDMD EFNA1 MAGOH CD4 CTH CATSPER3 TRIP10 ACTA2 ZNF805 OFD1 NOPCHAP1 CD44 MACIR SYK NSMCE4A ISG15 TLE2 GLP2R GSTP1 PERP PTCD1 OARD1 SPINK1 CCNL1 CATSPER2 PLEKHG6 SDF2L1 CLMN CDCA3 PCLAF HIKESHI GARIN4 TMEM238 PLS3 ZDHHC14 RILPL2 BFSP1 CDH1 RDH14 PTGIR SQOR HNRNPA1L2 LAMA5 ZNF652 RPGR PYCR1 H3C3 PRR5-ARHGAP8 MBP ZNF726 RRBP1 LTB GGTLC3 ESRP2 HMGN2 SDC2 TMEM54 ERP29 RNASEH2A UNC93B1 CRB3 ANO1 MIX23

Column: elife-15657-supp1.xlsx-1E-PC5_high
Genes (587): RDH14 CHMP4C PRPH2 TPMT TAGLN2 P3H4 SLC75A1 RTN4RL2 ATAD3C CD44 ECHDC3 AMZ2 CD151 RPL15 ARHGAP20 PRR15L ZNF165 TMEM255B BMX SPAG16 PXDNL TFG CRELD1 GPIHBP1 CWH43 NDUFA5 WBP1L HMG20B FOXS1 HIGD2A TGFB1I1 PEBP4 KLHL14 ARLN RASIP1 SPATS1 DTWD1 PHLDA1 MVB12A PMP22 EFEMP1 EPCAM KRT27 CALML3 MBOAT1 KRCC1 RNF224 RAET1G CAPSL CNPY3 ZBTB1 SH3GL1 SAXO5 RIPPLY3 VEZT FKBP1A MRPL10 BTC RAB1B RAMP2 SSX3 TLE2 SPMIP8 FDCSP CCDC122 CCND2 GOLGA8B CD22 GRP KCTD10 ESAM CAV1 MYBPHL DMAC1 OAZ2 KCNK16 PRCP TPPP3 DAPK2 CLDN9 KANK3 ID4 MROH2A C5orf15 RS1 MFSD6L RASAL1 RPL28 PPIC PNRC1 ARHGAP8 ZDHHC1 SKP1 TSHR ISM1 GIPC1 SEC11A SNX7 RALA GNG10 DYNC2LI1 TPO ARSI TWSG1 ASZ1 RNF217 CIMAP1D MTARC2 RSPH6A ATP2C2 S100A13 CEACAM5 NT5C1B-RDH14 ARPC5 SMIM19 TPD52 DMRTB1 FEZ2 PEF1 SFTA2 DEFB131A RPS8 PRCC TRAF3IP2 GPRC5A MANF BMP3 GLIPR2 TNFSF15 NTAN1 PI15 SBSPON PDK2 EMD SPDYA ECSCR RALB DRC12 LAPTM4A MAP7D3 NR3C2 CALR RXYLT1 CASR ZBTB4 KCTD11 NPTN TBC1D3F IFITM3 FOXJ3 CCDC43 BANF1 KRT78 ARHGAP22 TNFSF13 RAB11A SMTNL2 PCDH12 VWDE SZRD1 COXFA4L3 ENTREP1 PHGR1 CES1 SIX5 HIC1 GPX7 ZYX MYL6 CMC4 C1orf87 CASTOR1 BUD23 SYTL3 RASEF RHOC NUPR2 HSPB1 CLCNKA LTA4H GALNS ADAM21 EZR VAMP3 RPL36A-HNRNPH2 SUB1 TLE5 RRAS ZNF436 SSX7 ABHD12 EHD2 NAT2 SFTPA1 TRPC6 SCAMP4 MTCP1 ERP29 SMIM35 SCGB3A1 ING2 MLF2 RAPGEF3 HMSD TMEM18 FANK1 MDFI CTAGE15 FZD6 MDFIC UACA MESD LTBR NME1-NME2 CST6 LIPG SRPX LGALS3BP UBE2I IGSF10 CRTAP UBE2E2 SSX2 S1PR2 PHEX ARHGEF5 LPAR6 FAM228A MAF NUTF2 ITPRIPL2 KCTD14 EPS8L1 TBL1XR1 VEGFC CLCNKB ATP6V0E1 KLK3 ODAM CIB4 PRSS8 GINM1 ZDHHC7 GRB14 TMEM50A HMCN2 PPP1R14A SERPINB6 KLK12 DIPK2B PSMB11 NFIC FREM3 SERTAD3 PRX AP1M2 CTAGE4 ATP1B1 HIPK4 SCN7A FA2H ZFAND6 CCBE1 FZD8 SPINT2 C1orf54 DSTN RYK CCDC42 HEPH FZD1 AEBP2 EPHX4 ZFYVE21 ABHD11 BSPRY SAP18 TIMMDC1 TMEM108 ATP1A1 CLDN4 RNF135 MBIP CLDN3 MIOX AQP4 THBD PHF11 VSTM4 AKT1S1 VSIG2 PHYHD1 ARHGAP24 FAS ZNF875 SOX17 TAX1BP3 CHRNB1 C1orf198 THRSP ANXA3 GNA14 TMEM168 LPCAT2 TG ULBP2 CELSR1 CHST14 PLCL1 GIMAP7 ALKAL1 SSX1 PLA2G4D COL23A1 PDCD6 GJA4 NKX2-1 DPY19L2 GRAP TIGD7 C16orf89 TSPEAR MYOZ1 TMCO4 SOX18 ETAA1 LIPT1 GRK1 TNS2 NEURL1B CHMP4B FGFBP1 TRIP10 CD9 NUP210L S100A5 PRKCD CD27 KRT7 PLSCR2 OTOS UBE2D3 MT-CO1 BCAT2 CD300LG TMEM88 NPNT TSPAN3 PIWIL1 LY6K PLBD1 PSORS1C1 BRINP3 HMGN3 CCDC8 CSGALNACT1 ST14 CTF1 NDUFC2-KCTD14 PRKCH LMAN2L CD34 RGL3 ZSWIM7 ATRAID KLRC4 BCL7C FAIM RTL3 TCF21 IGF1 PPP1CA TNFRSF4 CXCL12 S100A14 ANXA11 CAVIN3 PPP1R2 ULBP3 PDCD5 S100A16 TCF24 TOB2 EMP2 PRR5-ARHGAP8 EFEMP2 MNS1 SCGB2A1 CALCA PTH SOX7 PDE8B DYNLL1 TIMP1 IRF2BP2 TCF15 THAP4 ARPC2 PIGT EGFL7 DUOXA2 NUDT9 FRMD4B SYTL1 LRRC36 OSR1 PPP1R14C ESYT3 KLF2 RBPMS SNX24 VEGFB CNBD1 DRC8 PLEKHD1 FOXE1 NFIB CSTB GNG12 ITGA3 IRF6 CYP4B1 SUSD4 SFTPA2 GLOD5 CEP20 ADAMTS15 MAPKAPK3 NTPCR CLDN23 TINAGL1 CCL21 CLUL1 DEGS2 ENG AFAP1L2 TCIM ADAM15 ITGB1BP1 DNAJC25-GNG10 WDR45B P2RY14 RCN1 GDF10 TPT1 PLSCR1 IFNE SMAD7 GCM2 THSD1 RPL23 UBE2A ZP2 SPATA17 RAB13 DPY30 MT-CO2 KL PAX8 IQCK HIF3A PTPN20 DMKN TMEM221 PPDPF CAPZB EFNA4 IFT22 DUOX2 PLPP1 PACSIN3 PPP1R13B RHOA SERPINH1 IL17RE NDUFS5 CD81 CBY1 TAGLN CXCL13 PKIG C6orf47 ZP1 SLC26A4 GNAI2 SF3B4 SLC20A2 CSRP1 TP53I3 RHCG RWDD1 ULBP1 NMUR2 KCNJ15 PHPT1 NT5C ARHGEF15 HSPB6 TMC4 M1AP SCNN1B KLF6 GRAMD2A ANAPC16 BFSP1 MZT2A LYZL1 PTRHD1 PMF1 RAMP3 PFDN1 TCEAL9 PDIA3 TMEM270 TNP1 RANBP3L IQANK1 MYL12B ABO SLC26A7 DRC11 OGN TTC39A RNF183 TSTD3P TIMM22 BCL6B CYBA SERHL2 GLTP KLRF1 NPC2 RFTN1 ITGA8 RNF144B B4GALT1 PRDM6 QTMAN ACE SSX2B EIF4E2 CAPNS1 MYL12A LEPROTL1 MYRFL SGPP1 NAXE LAMA4 ORAI1 UNC5C SCNN1G SYK PRRG2 TMEM263 ISLR GNG5 AKR1B15 LYRM4 ARMCX2 MFAP2 AMY1A HMGN2 GFRA4 UNG TGFB3 UXS1 FAM162B NFIA PDGFB PDCD4 CMTM3 TNFRSF1A TMEM54 ATP5MC2 LRRC17 EPN3 TMEM248 KLF10 DCP1B NPAP1 HRCT1 TEKT4 ZNRF3 GPAT2 MEDAG RAB25 FAAP20

Column: elife-15657-supp1.xlsx-1E-PC5_low
Genes (676): HLF ADH1A PAH ALDOB PLG STEAP4 RNF123 CFHR4 ANKLE1 RDH5 WDR81 ORM2 CRYZ LAT2 PF4V1 PRAP1 CHUK SPNS3 FKBP4 RPUSD4 GPT2 MYB CCR6 SLC4A1 TMC8 LCP1 XDH GOLT1A SLC6A19 CYP3A43 ARG1 CCL16 TRIM40 PKD2L1 SERPINC1 NSUN6 SLC35D1 CYP4A11 F12 APOBR PECR CDHR2 TBL1X SELENOP TDO2 SIGLEC1 HRG FCER1A MT1B AGT EHHADH PGA3 MICALL2 FOXA3 HPS4 APOC1 NARF PON1 KCNAB2 LECT2 GC WDR4 NTSR1 SPN THOC5 COL2A1 ASPDH SAA4 GJB1 UPB1 SULT1A2 PPBP EXOC3L4 PTK2B A1BG XPNPEP2 AGTR1 ZCCHC2 CATSPER1 CHST13 KIAA0930 HPD LRG1 PCSK9 RHOH ARHGAP30 PGCKA1 ARSL SMLR1 TMEM176B PDCD1 SERPINA4 AGXT DNHD1 SLC25A18 ABCC2 DQX1 NEK6 CD40LG GSTA2 TLR8 G6PC1 LCP2 IRAG2 KRT6C SLCO1B3 ARHGEF10L CYP3A7 SSTR2 INHBC SMAP2 CCR4 SLC26A3 ATP7B GBA3 MYO1G SLCO2B1 TXNDC16 ALOX15B SELP MYO1F IQSEC1 ABCC11 GZMK STAB2 PHAF1 SMC1B FOXRED1 ZNF557 ANGPTL3 RNASE2 C8B DHTKD1 APOC3 SLC5A9 MEGF9 ADAMTS13 YOD1 SLC2A2 XPO7 ITGB7 CPN1 IKZF1 SLC25A15 GTPBP1 ITGA4 F13B GUCY2D BTK LGALS2 ANXA9 HMGCS1 UPK3A PLA1A FTCD DAGLA PFKFB1 CRP ABCC6 ARID3C CD33 MTMR4 MT1H LBR SLC25A47 TPSAB1 PROC PBLD HOGA1 OTULIN RGS18 TTR TRIM31 PDZK1 OR14L1 ALOX12 MEP1A TNFSF14 TRAT1 NCKAP1L SLC22A7 KYAT1 SCML1 IL1B STAT5B HGFAC MARCO PCK1 GLS2 HPR ANKS4B DPYS FGA SEC14L2 LIPC ALDH4A1 SYNE3 CA5A PPIP5K2 TM4SF5 FUT6 PON3 KLF15 SLC22A9 EPB41 CYP4F11 IGSF23 ERAP1 CREB3L3 DCLRE1B KNG1 SHBG NLRP14 HYAL3 CDHR4 DOCK2 F11 RIPOR3 SERPINA11 CD209 ORM1 LBP SLC22A15 ACTL8 HSD17B4 ACLY PROZ CYP3A4 BTBD16 TADA1 ITIH3 HPX LRRC3 MPV17L FBXO48 SLC13A5 PGLYRP2 SAA2-SAA4 CPA3 DENND4A KRT222 GNE FAXDC2 ADGRG7 CORO1A SPP2 IL1R2 SSX2IP MOGAT3 CPN2 SLC17A2 PSTPIP2 FADS1 KHK SERPINF2 ALDH1L1 ECM2 HJV HP FMO5 HNF4A STAP1 SLC7A2 CSF2RB MT1X NUGGC HNF1A PLXNB1 NIPSNAP1 SREBF1 PC SLC43A1 TFRC PLEKHG7 CCL20 LACTBL1 HAO1 DOCK4 LSS OR51G2 TM4SF4 KLB ITGA2B ZDHHC9 ANK1 CLDN1 VWCE PDE3B PIK3R2 IL1RN PTPN22 HSD17B2 ANPEP SLC6A12 SLC67A1 HBG1 TAS2R1 CP PRODH2 TEX11 PAQR9 DNAH6 MET RBKS EPRS1 GJB2 ABHD3 RPS6KA3 GGCX ZNF696 PTPRC AKR1D1 BOP1 ACMSD PROSER2 CPS1 MPL ISX ACP5 SOX6 ADH4 SLC39A5 OR6B1 ASGR2 CPNE8 FETUB VARS1 SOAT2 SLC25A25 APBB1IP UGT2B10 INPP5D TFR2 C8A HS3ST3B1 MASP2 SLC2A9 PANK1 ETHE1 ATG2B SKIC2 DOP1B SLC38A3 RELN SEBOX FCGR3B UGT2B28 ELP2 GLT1D1 APOC2 KCNU1 KYNU FCGR3A SLFN14 SLC27A5 APOM PTCRA XYLB ITGAL SPIC MEIOB FMO1 ATP2B2 THPO IGSF6 HCLS1 PLCXD2 TEX19 DYNLT5 NPC1L1 AHSG PIK3AP1 GNMT IGFBP1 CDC20B NEU4 MYORG GDF2 SLC36A1 NADK2 SIGLEC12 DUSP9 AGMO PCNT CMPK2 RBP2 LEAP2 SIGLEC14 LRRC28 TAT SLC38A4 NFAM1 BCL2L10 NAT8 IL2RA GCSAML STARD6 MAST3 ITIH1 GPR119 KRT23 CYP19A1 CYP4F2 KRT6B CYP4F3 DENND1A GP1BA HKDC1 SLC37A4 UBE2O C4BPB AVP WNK4 PLIN1 CLEC1B DIO1 CD2 MS4A3 CYB5R4 SLC25A13 ATP6V1B2 ZG16 TMEM82 MPIG6B GLUD1 MUSTN1 TRPM8 SLC17A4 KDM7A FAM9A SLC17A1 MFSD2B GPR174 AMN TTPA SNX10 HSPB9 TNFSF4 DPYD ACAD11 ITIH4 CRISP3 AGXT2 HGD SLC5A11 ACADSB SLC23A1 CD69 ACSL4 F5 ALDH6A1 CYP4F12 GLTPD2 HMGCS2 SLC22A25 PIK3C2G GUCY2C AGPS ALDH8A1 BHLHA15 GPR141 GPAM ASL CFHR2 NFX1 CA2 SERPINA7 OSBPL6 S100A3 RHD ECM1 FXYD2 ADCY10 ALB JCHAIN DNMT3L SERPINA6 AACS SLAMF6 MOGAT2 LPA FAN1 FAM151A PCOLCE2 ACSM2B C5 EPX CA8 GBP7 MIA2 AMBP TANGO6 FAM153A CFB ELL2 ABCG8 ABCB10 AKR1C1 CFHR5 MST1 HYAL1 FABP1 NOP9 APOF CD200R1 NR1H4 APOA1 NR1I2 OIT3 HK3 BHMT2 C4BPA PRM2 MAT1A VTN PRSS57 ENPP7 DOCK8 LILRB1 SEPSECS F7 GCDH APCS BLTP3B SPMAP2L ZKSCAN3 GLYCTK A1CF HPSE DNASE1L3 APOC4 DRC7 C2orf72 CTSG PLA2G12B AKR1C4 SIGLEC10 APOA5 HBD SERPINA10 ABCG5 SNX8 CD84 DCLRE1A PKLR SLCO1B1 RDH16 PLPBP CTAGE1 UGT2B4 MPO NOD2 MT1E TUBGCP4 LRRC31 CLEC10A MAB21L4 FYB1 DPP9 GNAT1 SLC10A1 CLU RNF128 BKGD POLR3A GLDN CYP8B1 FERMT3 GP6 BPIFB2 GLYATL3 F10 TREML1 SLC46A1 DGAT2 OAT DAO SFMBT1 BIN2 CHDH MT1F DHRS9 FYB2 OTC MT1G TMEM278 ZFYVE26 CCL13 PLEK TMPRSS6 ACSL1 C2 SERPINA9 PDILT NR0B2 TIMD4 SPTA1 ACSM5 DMGDH GCGR C6 GNA15 RBP4 SMC1A MT1M SERPIND1 SLC27A2 HECTD4 UROC1 PPP6R2 SLC7A9 ERI2 CTC1 GP5 DDC SLC25A48 SLC22A31 CD7 EPO PLGLB2 TRIM15 DCDC1 HAL MLXIPL GMNC SCML4 CSF3R HABP2 MTTP ANGPTL8 CLDN14 FGG SERPINA1 CRHBP NR5A2 GGT1 C16orf90 CPB2 ASGR1 TDRD15 GCKR REP15 TPPP2 PRR18 TPSB2 DDO USP24 AKR1C3 F2 GLUD2 MYO7A GFRA3 RELT SARDH F9 AFP CNGA1 SERPINA2 APOH JAML TESPA1 TOP3A CYP4A22 ADH6 UNC93A STAT5A PRG2 ADGRE3 PCYT2 TMEM176A FGB LY6G6F C3 CD163L1 IL17RB BHMT

Column: elife-15657-supp1.xlsx-1E-PC6_high
Genes (588): DGKH MLIP PDK1 CCDC9B HSF1 HSPB8 RSU1 PTX4 CPT1B CD300LD NNT ADPRHL1 DBNDD2 PPP1R3C GYG1 CKM ALDOC ABLIM1 C1QTNF9 APLN LACC1 ACTN2 TSPAN9 PALLD SLURP1 PODN LPL SLC8A1 ADAMTS6 PPP1R12B RASD1 PRXL2C NTMT2 CIMAP3 LIN9 CYB5R1 GJA5 RCAN2 NOAZFP MAP3K20 ATP5MC1 TRPC3 LURAP1 XIRP2 CAMK2D KCNH7 CSRP3 SGCA PLN STRN CPT1A JAZF1 L3MBTL4 NRAP PPARGC1A C19orf47 CFL2 ENO3 ATP13A3 ITGA5 LMOD2 HK1 GLP1R STC2 FASTKD1 SAA1 SLC2A4 ANKRD63 JPH2 PLCXD3 KCNJ8 PGAM2 ALPK3 PDLIM5 TCAP HIPK3 C1orf105 TAC4 BMP5 TNNC1 RCSD1 ALKBH5 PDLIM3 IMPG1 CORIN LRRFIP1 NES CRYAB KBTBD12 PAIP2B CGNL1 SCP2 PPFIA4 CASZ1 TSC22D2 KY SMYD2 EXOG SPATA19 LBH SPMIP6 AGL SLC4A3 KCNV1 SMCO1 STAT4 FAM47E-STBD1 KLHL38 DENND5A FGF1 HSPB7 TNNI3K ENAM GIPR HSPB2 LPIN3 PDE4DIP RPE65 NAB1 MEDAG KCNQ1 ACOT11 ACO2 SLC16A3 FSD2 SRPK3 ASB10 MITF EPB41L4A LDB3 COX6A2 FITM1 SIPA1L2 CEMIP HEPH SYTL5 LDAF1 MOG MASP1 NIPSNAP3B ANO5 NKX2-6 MYH6 MYPN BAG3 GGTA1 OXCT1 COX5A POPDC2 HACD1 RBP7 BMP10 TRPM4 RRAGD INMT MGAT4C EGF SFRP4 ASB11 HSPB1 PPIC MYL3 MLF1 QKI BTBD1 ADCY5 ALDOA ACOT9 RIMKLA TMEM163 KCNJ4 KCNJ2 EMILIN2 FILIP1 DAAM1 MDH1 ADRB2 MAP4 CDC42EP3 PTGR2 SLC25A12 TTC7B SVIL NKX2-5 PERP HEY2 CRIP1 ADAMTS8 MAPDA FAM76A GPRIN3 MAPKAPK2 C10orf71 HAND1 USP2 LIMS2 SLC5A1 ACOT2 PRKAG2 DCAF6 PALM2AKAP2 TACC2 ADAMTSL5 DHRS7C LRRC10 FPGT-TNNI3K CCDC141 MTUS2 ITLN1 ARHGAP23 TMC6 CAMK2A FAM241A OGDH CIMAP1B APOBEC2 NHSL1 EPN3 ARID5A TSLP NOX1 MYL9 ABRA RAB3IP PLEKHA7 AFAP1L1 SYNPO2L KIF13A CHRM2 NEK7 POPDC3 PKP2 EPS15 LRRC14B DKK3 IDH2 KLHL3 OR6N1 COX7A1 SCN5A PYGB MICAL3 SEC14L5 PPP2R3A MAFK AFG3L2 MTUS1 PDLIM1 JPH1 EPDR1 SLCO3A1 FXYD1 SPANXN3 POPDC1 SSPN PAM HRC ATP2A2 RBM20 CAVIN1 SLC28A3 PRDM8 RD3L PRKAA2 RIPOR2 GPR158 NEBL LAD1 B3GALNT1 C19orf67 CAP2 COQ10A PFKP TRIM54 NEXN ST8SIA6 RETREG1 MSRB3 TNNT2 OPLAH SLC30A3 TRIM55 EHD4 LMO7 MYZAP TMEM71 NUDT4 FGF16 USP28 DES HCN4 CACNA1C ANLN FHL1 MB CLIC4 ANKRD33B RYR2 STX11 CYP2J2 RNF207 GPI CASQ2 FBXL22 HAPLN1 PYGM PRADC1 H2AP TRIM63 GPR22 SH3GLB1 NPPA CKMT2 PPP2R5C CDIN1 TRIM69 SOD2 ETV1 ESRRG SYDE2 LSMEM2 PROX1 KLHL21 PFKM PRIMA1 FRMD3 ASB2 MYOZ2 RRAD PDE6A PLA2G5 SMIM43 PI16 MEF2A ATP1B4 BZW2 MYOM1 EIF5A2 CNN1 XPO4 MYBPC3 MYL2 ADAM23 HSPB3 TMOD1 MYH7B RASD2 DMAC2 ADAMTSL4 SH3BGR MPP7 GABRB2 GPX5 S1PR1 SLMAP RASL10A TBX20 ANKRD1 DUSP5 LRRC52 ANKRD34C P2RX1 ADCY9 DNAJC5G CRYBG3 SIRPA LEPR CNOT11 SDHA SRF DOK7 NIPSNAP2 ARHGAP1 INPP5A SLC6A4 RBM24 TTN CAPN14 RAB9B PDE1C MYOM2 EGLN3 PDHA1 ACE2 C5orf46 MARCHF11 CCSER2 FGF5 KCNE1 LPCAT4 SMPX FHL2 ANKRD2 MAN1C1 IDH3A IRX4 THSD4 COBL SPHKAP DUSP3 MYL4 PLPP7 GOLGA8F MIMS1 TRAK1 TNNI1 NUAK1 GCOM1 CAB39L CMYA5 ART3 OR52N5 FBXO39 METAP1 ZFP57 IL33R PPP1R3A PTP4A3 ADAM19 KLHL31 CYCS NT5M GBA2 TMEM65 EVA1C COLQ RAB12 MLYCD ANXA8L1 SLC26A9 COX7B NMRK2 ASPG MYH7 MYO1C PPP1R3D EXOC6B HRH2 FABP3 FAM78A PRRG3 NT5C1A XIRP1 ACTC1 MICOS10 GAB1 ATP5MC3 CHCHD10 SAMD4A REC114 GEM GYS1 TUBB6 MCAM SYNM CORO6 ITSN2 ABCA8 IGSF5 COX17 LGALS3 ABCA12 TLL2 FBXO40 RGS5 MFN2 MYADML2 KRT75 LRRC2 CRIP2 FAM81A TGM2 ITGA7 KLHL30 TNNI3 ARHGEF37 DGKI GOT1 LRRC39 ASB16 SORBS2 SLC27A6 RNF115 KCNA5 A4GALT ALPK2 TXLNB NDRG2 INKA2 FGF18 AQP10 MAB21L3 NPPB FGF6 ABHD18 FBXO32 ASB15 DPF3 C14orf180 OR2AG1 DPT GLRB CAVIN4 MYO18A FAM47E GJA3 TRDN TECRL PPP2R5A HEG1 SCN10A MYO18B FBXL7 BIK ADCY6 CTNNA3 C20orf173 NIBAN1 STRIP2 PTPN21 STK39 KBTBD13 ECT2L TPM1 FLNC SRL CLGN CD274 IL33 NUDT8 PTGES3L B4GALNT3 MYL7 WIPI1 AKAP6 ABCA9 PGK1 TIPARP ITGB1BP2 EMP2 ARHGAP31 NAV1 MPC1 HHATL GABRE CIROZ SGCB FGF12 HTR4 OR6M1 ANTXR2 SH3RF2 PHACTR1 TDRD1 TMEM38A ANGPTL5 MEF2D TSPAN2 MROH2B RASSF5 FAM216B CFAP77 VWC2 ANKRD18A AQP1 ADSS1 POLR2M ADAMTSL1 UNC45B SLC25A4 CASQ1 KLHL13 RCAN1 SNTA1 CLCNKB CAV2 SMYD1 DMD TEX47 MYLK3 RHOQ LMOD3 SSH2 OBSCN COXFA4 CCDC102B UPP1 SPEG
